Gene lists read by software from the paper's tables and supplementary files (Rummagene). Names were converted to human gene symbols, whatever the organism studied; row order is not kept.

Genes (7): PEX5 PEX12 PEX2 PEX1 PEX6 PEX3 PEX10
Column: KAUP_19_2160566.pdf-18-Gene_target

Genes (12): PEX5 PEX1 NBR1 PEX6 PEX12 PEX10 PEX3 PEX16 PEX19 RICTOR PEX2 ATG12
Column: KAUP_19_2160566.nxml--Gene_target
Caption: kit (Intron Biotechnology, 15,071). The siRNA sequences used in this manuscript are listed on **Table 2**  List of the forward sequences of siRNA used in the studyPEX1PEX2PEX3PEX5PEX6PEX10PEX12PEX13-1PEX13-2PEX13-3PEX14-1PEX14-2PEX14-3PEX16PEX19NBR1ATG12RICTOR

Paper: PMC10262789
